Source: Rummagene, which extracts columns of genes from supplementary tables. Genes are given as human symbols even where the study used another organism, and not in the table's order.

Genes (5): GAPDH, RECQL, RECQL4, RECQL5, WRN
Column: ijms-24-15521.nxml--Gene
Caption: was used to calculate the relative expression levels. The primer sequences are listed in **Table 5**  The sequences of the primers used in this studyRECQL1WRNRECQL4RECQL5GAPDH

Paper: PMC10647758
